Paper: PMC8980067
Gene lists read by software from the paper's tables and supplementary files (Rummagene). Names were converted to human gene symbols, whatever the organism studied; row order is not kept.

Column: 41398_2022_1892_MOESM1_ESM.docx-2-UCSC_Gene
Caption: atrophy detection algorithm (CLADA) [40], which was developed internally. FSL’s FIRST (FSL version 5.0.9) [4**1**]  Supplementary Materials
Genes (24): ATL2 ATP8A1 BFSP2 CHCHD5 CHTOP FOXO1 GPAT4 KIAA0319L NLRX1 NPAP1 NR1D2 NRXN1 PRKAG2 RPS6KL1 SLC23A2 SNRNP25 ST3GAL3 ST6GAL2 ST7 TBC1D20 UBAP2 XAB2 ZFR2 ZNF704

Column: 41398_2022_1892_MOESM1_ESM.docx-3-Gene
Caption: atrophy detection algorithm (CLADA) [40], which was developed internally. FSL’s FIRST (FSL version 5.0.9) [4**1**]  Supplementary Materials
Genes (7): CLCA4 CPA6 CSNK1G1 DNAH2 GRM7 NFIB NUDT4
